Paper: PMC6606902
Gene lists read by software from the paper's tables and supplementary files (Rummagene). Names were converted to human gene symbols, whatever the organism studied; row order is not kept.

Column: MRA.00273-19.nxml--Strain
Caption: analysis, and Sherlock (fatty acid analysis) (Midi, Inc., Newark, DE, USA) microbial identification systems (**Table 1**)  Sequencing and assembly metrics for the strains used in this studyHH1HH5HH6HH7HH8HH9HH10HH11
Genes (7): TAC3, CHD7, GNRHR, TACR3, NSMF, FGF8, KISS1R
